Paper: PMC7812284
Gene lists read by software from the paper's tables and supplementary files (Rummagene). Names were converted to human gene symbols, whatever the organism studied; row order is not kept.

Column: JCMM-25-1221.nxml--mRNA_name
Caption: mRNA chips in a recognized model of hypoxic proliferation of PASMCs. We found that **1**  The up‐regulated and down‐regulated expression of mRNAs in control and hypoxia‐induced HPASMC proliferation, FC (abs)>2, a total of 25APLNC4orf47STC1NDUFA4L2AFAP1L2TGRUVBL1C2CA9WISP1TFR2GRIN3BPFKFB3SYTL2ATG7MMDZNF839F11LOC100996637TBXTCELF4CXCL2CEP152PLD5KRT83
Genes (24): AFAP1L2 APLN ATG7 C2 CA9 CCN4 CELF4 CEP152 CFAP96 COXFA4L2 CXCL2 F11 GRIN3B KRT83 MMD PFKFB3 PLD5 RUVBL1 STC1 SYTL2 TBXT TFR2 TG ZNF839
